Source: Rummagene, which extracts columns of genes from supplementary tables. Genes are given as human symbols even where the study used another organism, and not in the table's order.

Genes (11): LMCD1 VDAC3 IFNAR1 NBPF3 RAB38 ZCCHC12 CRK ARL6IP5 MOB3B ALCAM MSRB2
Column: oncotarget-09-22340.nxml--Gene
Caption: highly efficient and accurate eQTL analysis tool called Matrix eQTL [26, 28], we identified 686,25**1**  eQTLs (FDR p value < 0.01) in SOX2-active patientsNBPF3IFNAR1ZCCHC12LMCD1VDAC3MSRB2RAB38ARL6IP5MOBKL2BALCAMCRK

Paper: PMC5976468
